Paper: PMC5225173
Gene lists read by software from the paper's tables and supplementary files (Rummagene). Names were converted to human gene symbols, whatever the organism studied; row order is not kept.

Column: 128_2016_Article_1984.nxml--Fraction
Caption: days and in the municipal sewage sludge the seven step Zeien and Brümmer method (**1**)  Sequential extraction of heavy metals with the Zeien and Brümmer methodF1F2F3F4F5F6F7
Genes (5): F5, F2, F3, ATP5PF, F7
